Paper: PMC11591737
Source: Rummagene, which extracts columns of genes from supplementary tables. Genes are given as human symbols even where the study used another organism, and not in the table's order.

Column: biomedicines-12-02553.nxml-Table_2-Gene
Genes (5): DSG2, KCNH2, MYH7, SCN5A, TTN
